Paper: PMC7773788
Source: Rummagene, which extracts columns of genes from supplementary tables. Genes are given as human symbols even where the study used another organism, and not in the table's order.

Column: Table_1.DOCX-0-Gene_symbol
Caption: Within cells, both polymerization and depolymerization require actin binding proteins (**Supplementary Table 1**)  Click here for additional data file
Genes (39): ACTN1 AURKA CCP110 CEP97 CFL1 CORO1A CTTN DBNL DSTN DYNLT1 ENAH EZR FHOD1 FLNA FMN1 FSCN1 GSN HDAC6 IFT38 IFT88 LIMA1 LUZP1 NPHP3 NUBP1 PCARE PCNT PFN1 PLK1 PTK2 RHOA SALL1 SPIRE1 SYNE2 TMSB4X TPM1 UTRN WAS WASF3 WDR5
